Paper: PMC12343891
Gene lists read by software from the paper's tables and supplementary files (Rummagene). Names were converted to human gene symbols, whatever the organism studied; row order is not kept.

Column: 42003_2025_8581_MOESM2_ESM.pdf-1-CD1c
Genes (13): IL3RA, CD38, CD34, CD14, CD4, FUT4, CD19, THBD, CD80, CD8A, PTPRC, NCAM1, CCR3
